Paper: PMC8478267
Gene lists read by software from the paper's tables and supplementary files (Rummagene). Names were converted to human gene symbols, whatever the organism studied; row order is not kept.

Column: 13613_2021_930_MOESM4_ESM.docx-0-Gene_Symbol
Caption: were still underexpressed in the delayed ICU admission cohort without immunocompromised patients (e.g. SOCS3, IL**4**)  Additional file 4: Table S4. List of significantly altered genes in patients with a delayed ICU admission, as compared to those with a direct ICU admission, all immunocompromised patients excluded
Genes (107): LPCAT3, BTG2, ZNF445, SBNO2, G0S2, NDST2, RSBN1, ZDHHC5, MTHFS, HLX, LGALS8, KDM3B, TRIB1, ZFAND5, ZNF276, RBMXL1, ABCC4, ACVR1B, FRMD4B, OSM, AGFG1, MAP2K1, SEC16A, CEBPD, JMJD6, SERPINB9, PHF23, BCL3, TFG, HIPK2, PLK3, IVNS1ABP, IL4R, OSBPL9, CSNK1D, ADGRG3, KDM5C, PHTF1, TSEN34, CTDP1, ACSL3, PHACTR1, ERLIN1, CCNL1, GOSR1, VAPA, DVL3, MON1B, GADD45B, CHMP4B, PFKFB3, NLRP3, PTP4A1, CDADC1, FCAR, RAB43, ZFPL1, GPR132, SLA, METRNL, SYTL3, PGS1, FGD4, JUNB, SOCS3, JOSD1, PTPRE, HIF1A, BRI3BP, SYAP1, RTF2, CLASP1, SERTAD3, SHC1, CHD7, CPD, PHF13, CRISP3, RHBDD2, FOSL2, ARID5A, IQSEC1, ANKHD1, RASA2, MAEA, GRK6, TMEM131, KAT5, CHSY1, REL, RLIM, ARFGAP3, BMX, DCUN1D2, SPECC1L, ETS2, CSRNP1, RABGEF1, ATAD3C, LIMK2, KIF1B, MLLT1, PRDM1, BIN3, TINF2, LAT2, SLC9A8
